Gene lists read by software from the paper's tables and supplementary files (Rummagene). Names were converted to human gene symbols, whatever the organism studied; row order is not kept.

Genes (133): ADAMTS15, ADAMTS19, ADGRD1, ADGRG6, ADRA2A, AMOT, ANO5, ANXA8, AOX1, ARFGEF3, ATP8A2, BCO2, BICC1, BLNK, BMP2, C1QA, C1R, C2, C2CD4B, C6, CADM3, CAMK4, CCL18, CCL2, CD24, CDH19, CFB, CHI3L1, CLEC4E, COL12A1, COL28A1, COL8A1, COX14, CPM, CTSE, CXorf65, CYP27A1, CYP4B1, CYSLTR1, DAPK1, DEF6, DGAT2, EDNRA, FCER2, FCRL3, FGFBP2, FIBIN, FLRT3, FNDC1, FOSL2, FRAS1, GAS1, GAS7, GCNT4, GFPT2, GLCCI1, GPR15, GPX8, GRID2, H4C1, HAS2, HHIPL2, HLA-DQA1, HP, HPSE, HTRA3, IER2, IRAK3, KCNT2, KLF15, KLF9, KLHL4, KLK11, LEF1, LRRC1, LSAMP, LTBP1, MAB21L1, MELTF, MERTK, MET, MGAT4C, MLIP, MRC2, MS4A4A, MS4A6A, MT1A, MT1E, MT1M, MUC16, NEBL, NNMT, OMD, PAMR1, PDPN, PER1, PKP2, PLA2G2A, PLK2, PLLP, PPIAL4C, PRR15, PTN, PWWP3B, PXDNL, RARRES1, SCARA5, SDC4, SEMA3B, SERTM1, SGPP2, SHISAL2A, SLC19A2, SLC28A3, SLC39A8, SLC4A4, SLPI, SMPD3, SOHLH2, SPRR2E, SULF1, SYT4, TBX20, TLCD4-RWDD3, TLR2, TMEM156, TNXB, TPD52L1, UPK3B, USP53, VTN, WWC1, ZBTB16
Column: Table_1.docx-0-Gene
Caption: were up-regulated and 152 were down-regulated. The complete list of DEGs was provided in **Supplementary Table S1**  Click here for additional data file

Genes (20): BMP2, C1QA, C1R, C2, C6, CCL2, CD24, CFB, COL8A1, HP, LEF1, MELTF, MET, MS4A4A, PAMR1, SCARA5, SDC4, TLR2, VTN, ZBTB16
Column: Table_1.docx-1-Algorithms
Caption: were up-regulated and 152 were down-regulated. The complete list of DEGs was provided in **Supplementary Table S1**  Click here for additional data file

Genes (20): BMP2, C1QA, C1R, C2, C6, CCL18, CCL2, CFB, CHI3L1, CLEC4E, COL8A1, HP, MELTF, MET, MS4A4A, MS4A6A, SCARA5, SDC4, TLR2, VTN
Column: Table_1.docx-1-Algorithms_1
Caption: were up-regulated and 152 were down-regulated. The complete list of DEGs was provided in **Supplementary Table S1**  Click here for additional data file

Genes (20): C1QA, C1R, C2, C6, CCL18, CCL2, CFB, CHI3L1, COL8A1, HP, MELTF, MET, MS4A4A, MS4A6A, MT1E, SCARA5, SDC4, TLR2, VTN, ZBTB16
Column: Table_1.docx-1-Algorithms_2
Caption: were up-regulated and 152 were down-regulated. The complete list of DEGs was provided in **Supplementary Table S1**  Click here for additional data file

Genes (15): C1QA, C1R, C2, C6, CCL2, CFB, COL8A1, HP, MELTF, MET, MS4A4A, SCARA5, SDC4, TLR2, VTN
Column: Table_1.docx-1-Intersection
Caption: were up-regulated and 152 were down-regulated. The complete list of DEGs was provided in **Supplementary Table S1**  Click here for additional data file

Paper: PMC9630466
